Paper: PMC8421786
Source: Rummagene, which extracts columns of genes from supplementary tables. Genes are given as human symbols even where the study used another organism, and not in the table's order.

Column: fphys-12-691954.nxml--Terms
Caption: ADPBMPCTGFEGR1ECMFGFHGFHMGB1HOXILMMPMKXMYODMYF5PTHRPPAXPDGFRHOARUNX2SCXSHHSOX9TNMDTGFTAZTLRTNF-αC-MetVEGFWNTYAP
Genes (18): SOX9, RUNX2, MKX, RHOA, HGF, SCX, CCN2, VEGFA, MYF5, TNMD, MMRN1, SHH, PTHLH, YAP1, WDTC1, EGR1, HMGB1, MYOD1
